Paper: PMC7444084
Gene lists read by software from the paper's tables and supplementary files (Rummagene). Names were converted to human gene symbols, whatever the organism studied; row order is not kept.

Column: 13059_2020_2120_MOESM1_ESM.docx-0-Gene
Caption: (RNA-seq) dataset of the Depression Genes and Networks study (the DGN dataset, N = 9**1**)  Additional file 1: Supplementary Tables and Figures. Tables S2. 90 trans-eGenes identified by SNP-based trans-eQTL mapping at 10% FDR. Table S3. Replication of trans signals in subsets of DGN. Table S4. Gene-ontology enrichment of 157 regulators identified in DGN at Benjamini-Hochberg (BH) FDR < 0.05. Table S5. Significant trans regulators in Luijk et al. with low mappability or cross-mappable to targets. Table S6. Trans-effects of SENP7 on expression and methylation. Fig. S1. Power and false positive rate of GBAT approach in simulations. Fig. S2. Consequences of non-shared cis effect in external training data on detecting trans signals in the testing dataset
Genes (28): ABLIM3, ALOX12, BTN3A1, DSE, DUSP22, GP1BA, GP6, HGD, ITGB3, JAM3, KIAA0319L, MMRN1, PAQR7, PARVB, PCSK6, PGLS, POP1, PPBP, SAMD14, TTC9, ZNF135, ZNF154, ZNF211, ZNF304, ZNF418, ZNF551, ZNF671, ZSCAN18

Column: 13059_2020_2120_MOESM1_ESM.docx-0-Gene_1
Genes (24): ACSBG1, GUCY1A1, GUCY1B1, HOMER2, ILK, LTBP1, LY6G6F, MAPKAPK3, MPIG6B, NRGN, PKHD1L1, PTGS1, SELP, SH3BGRL2, SLC24A3, TSPAN9, TTC7B, VAV1, VSIG2, ZNF274, ZNF547, ZNF577, ZNF595, ZNF835

Column: 13059_2020_2120_MOESM1_ESM.docx-0-Gene_2
Genes (26): ADCY6, ANKRD22, CFAP161, CLU, CMTM5, EGR3, ESAM, FERMT3, HAUS5, ITGA2B, KCNJ15, MYL4, MYL9, PF4, PRKAR2B, RAB27B, SEC14L5, SLC6A4, TGM3, TUBA8, ZBTB47, ZIK1, ZNF329, ZNF419, ZNF687, ZNF875

Column: 13059_2020_2120_MOESM1_ESM.docx-1-Regulator
Genes (11): A1BG, CBS, CETP, INSC, NLRC5, PEX12, PKNOX1, PLAGL1, PRDM4, ZFP82, ZNF497

Column: 13059_2020_2120_MOESM1_ESM.docx-1-Target
Genes (10): AVIL, BTN3A1, DMTN, DSE, FKBP8, MACROD1, NID1, PAQR7, REPIN1, ZNF687

Column: 13059_2020_2120_MOESM1_ESM.docx-2-Regulator
Genes (13): ADORA2B, CBS, CENPV, NLRC5, PIGL, PKNOX1, PLAGL1, PRDM4, PWP1, TTC19, ZNF497, ZNF75A, ZNF829

Column: 13059_2020_2120_MOESM1_ESM.docx-2-Target
Genes (9): ATP6V1E2, AVIL, BTN3A1, DSE, MAPKAPK3, PAQR7, TBL1XR1, ZNF230, ZNF687

Column: 13059_2020_2120_MOESM1_ESM.docx-4-Gene_name_index
Genes (15): BAZ2B, CREB5, EIF5A, FKBP1A, GPS2, LGALS9C, LRRC37A, PABPC1, RABL2B, SAMD3, SENP7, SLC2A3, SOD2, SP110, ZNF439

Column: 13059_2020_2120_MOESM1_ESM.docx-4-Gene_name_target
Genes (30): AIG1, DGKD, EIF5AL1, EXTL3, FAM153A, FAM177B, FKBP1C, HGD, KIAA0319, KIAA0319L, LRRC37A3, MANSC1, PABPC3, RABL2A, USP6, ZIK1, ZNF154, ZNF274, ZNF329, ZNF418, ZNF419, ZNF486, ZNF577, ZNF626, ZNF737, ZNF773, ZNF814, ZNF835, ZNF875, ZSCAN18

Column: 13059_2020_2120_MOESM1_ESM.docx-5-Target
Genes (12): ZNF134, ZNF135, ZNF211, ZNF256, ZNF264, ZNF304, ZNF416, ZNF418, ZNF547, ZNF551, ZNF649, ZNF671

Column: 13059_2020_2120_MOESM2_ESM.xlsx-Trans_gene_pairs_in_DGN-Regulator
Caption: We then tested each CVGP with prediction R**2**  Additional file 2: Supplementary Table S1. 166 trans signal in DGN detected by GBAT at 10% FDR
Genes (69): ACAT1, ADAMTSL5, AHR, ANKRD33B, AQP11, ATF1, C17orf75, C2orf68, CFL2, CLEC2D, CLMN, COG5, COQ2, COX15, CPEB4, CSNK1G2, EAF2, FAM117B, FIGNL1, FUT7, GAPDH, GPR137B, GSAP, H2BC5, HHEX, HPS1, IKZF1, INSIG1, MAP2K5, MCEE, NAGLU, NEK6, NEK8, NFE2, NLRC5, NOA1, PARP2, PEX12, PIGL, PKN3, PLAGL1, PRORP, PSMC3IP, PWP1, QKI, RAB4A, RPS9, SENP7, SERPINE2, SHROOM1, SLC45A4, SMG5, TBC1D19, TEF, TMEM79, TOR1B, TSPAN3, UBN2, WDSUB1, ZBTB25, ZBTB40, ZFP30, ZFP82, ZFP90, ZNF266, ZNF276, ZNF641, ZNF709, ZNF75A

Column: 13059_2020_2120_MOESM2_ESM.xlsx-Trans_gene_pairs_in_DGN-Target
Caption: We then tested each CVGP with prediction R**2**  Additional file 2: Supplementary Table S1. 166 trans signal in DGN detected by GBAT at 10% FDR
Genes (159): ABCA13, ABR, ACOT7, ADAMTSL2, AMPD2, ANKRD12, AP5B1, AQP1, ARPC4, ARRDC4, ATP6V1E2, AVIL, AZU1, BAG6, BAIAP2, BRAT1, BRMS1, BSPRY, BTN2A2, BTN3A1, BTN3A3, CALY, CD82, CEACAM6, CERS2, CKAP4, COL17A1, CTDSP1, CTSZ, CYFIP2, DCTN4, DDHD1, DEFA4, DMTN, DNAH6, DNAJC10, DPEP3, DRC4, DSE, DTX3, ECE2, ELOVL1, EMC6, EPHX1, EPS15L1, ETV2, EXTL3, FAR2, FEZ2, FKBP8, FRMD3, G0S2, GABARAPL1, GAPVD1, GHRL, GPX3, H4C8, HLA-F, HM13, HNRNPH1, HYCC2, IDI1, IGF2R, IQCE, ISL2, JAK3, JHY, KATNBL1, KIAA0319L, KLHL17, LDHD, LY6G6F, MAMDC4, MAP1LC3B2, MAPKAPK3, MCOLN2, MCOLN3, MDK, MED26, MED30, METTL14, MFSD12, MICAL2, MRPL27, MTCH1, MYADM, MYEOV, MYL4, NACC1, NCF4, NCKAP1L, NCR3, NECAB3, NFKB2, NID1, NKIRAS2, OAZ2, OGDH, OGFR, OLFM4, OLR1, OPLAH, PAQR7, PGLS, PNPLA1, POP1, POU6F1, PPA2, PPARD, PPP2R5B, PRAM1, PRRT4, RAB37, RABGGTB, RALY, RELB, RFX2, RGL4, RPS18, SIK1, SIRT6, SLC29A3, SLC2A5, SP2, SPOCD1, SREBF2, SSBP2, ST3GAL2, SV2A, TAP1, TBL1XR1, TGM3, THG1L, TMEM121B, TMEM158, TMEM167B, TMEM234, TPPP3, TTC9, VAV1, VIL1, WBP1L, YPEL4, ZNF134, ZNF135, ZNF211, ZNF222, ZNF230, ZNF256, ZNF264, ZNF304, ZNF416, ZNF418, ZNF547, ZNF551, ZNF649, ZNF671, ZNF827, ZNF85
